Paper: PMC5354843
Source: Rummagene, which extracts columns of genes from supplementary tables. Genes are given as human symbols even where the study used another organism, and not in the table's order.

Column: oncotarget-08-4422-s002.docx-0-Up-Down_Regulation_comparing_to_2D_as_control_group
Caption: 3D cells, especially, the Retinoblastoma-Like 1 (RBL1), Cyclin D1 (CCND1) and Cyclin F (CCNF) (**Supplementary Table S1**)
Genes (84): ABL1, ANAPC2, ATM, ATR, AURKA, AURKB, BCCIP, BCL2, BIRC5, BRCA1, BRCA2, CASP3, CCNA2, CCNB1, CCNB2, CCNC, CCND1, CCND2, CCND3, CCNE1, CCNF, CCNG1, CCNG2, CCNH, CCNT1, CDC16, CDC20, CDC25A, CDC25C, CDC34, CDC6, CDK1, CDK2, CDK4, CDK5R1, CDK5RAP1, CDK6, CDK7, CDK8, CDKN1A, CDKN1B, CDKN2A, CDKN2B, CDKN3, CHEK1, CHEK2, CKS1B, CKS2, CUL1, CUL2, CUL3, E2F1, E2F4, GADD45A, GTSE1, HUS1, KNTC1, KPNA2, MAD2L1, MAD2L2, MCM2, MCM3, MCM4, MCM5, MDM2, MKI67, MNAT1, MRE11, NBN, RAD1, RAD17, RAD51, RAD9A, RB1, RBBP8, RBL1, RBL2, SERTAD1, SKP2, STMN1, TFDP1, TFDP2, TP53, WEE1
